Paper: PMC6708256
Source: Rummagene, which extracts columns of genes from supplementary tables. Genes are given as human symbols even where the study used another organism, and not in the table's order.

Column: 13287_2019_Article_1382.nxml--Gene
Caption: Total RNA was extracted from HF-iPSCs and hESCs-X0**1**  Primers for qPCRPBX1Endo-OCT4Endo-SOX2NANOGCRIPTOFOXD3LIN28FGF4ESG1GAPDH
Genes (7): CRIPTO, FGF4, FOXD3, GAPDH, LIN28A, NANOG, PBX1
